Source: Rummagene, which extracts columns of genes from supplementary tables. Genes are given as human symbols even where the study used another organism, and not in the table's order.

Genes (7): CD4, CD68, CD8A, FOXP3, IL17A, KIT, NCAM1
Column: BLOODA_ADV-2025-016170-mmc1.pdf-5-Primary_antibody

Paper: PMC12274834
